Source: Rummagene, which extracts columns of genes from supplementary tables. Genes are given as human symbols even where the study used another organism, and not in the table's order.

Genes (23): ACP3, ACRBP, APOC2, CA2, CLTC, CLU, FHL1, GOT1, GPI, LPL, ODF2, PARK7, PGAM1, RAB1A, RAB6D, SCPEP1, SEMG1, SEMG2, TEKT1, TKTL2, USO1, VARS1, ZPBP
Column: v1.xml-Table_2-Acronym

Genes (720): AAAS, ABCF1, ABHD10, ACAA1, ACAD8, ACADM, ACADS, ACADSB, ACO2, ACOT13, ACP3, ACR, ACRBP, ACRV1, ACTB, ACTL10, ACTL6A, ACTL7A, ACTN1, ACTR1A, ACTRT2, ACTRT3, ACYP1, ADAM2, ADAM29, ADAM30, ADGB, ADSS2, AFG3L2, AIFM1, AK1, AK7, AK8, AK9, AKAP14, AKAP4, AKR1B1, ALDOC, ALOX15B, ANKEF1, ANPEP, AP2M1, APCS, APOA4, APOE, APOO, AQP7, ARF5, ARL3, ARSA, ASRGL1, ATG3, ATG7, ATP1B3, ATP2A2, ATP5F1A, ATP5F1B, ATP5MG, ATP5PO, ATP6V1G1, ATRN, BAG2, BANF1, BASP1, BCAP29, BCAP31, BLMH, BPHL, BTBD16, BZW1, C1QBP, C1orf56, C6orf163, CA2, CA4, CAB39L, CABYR, CALM3, CALR, CAND1, CANX, CAPZA3, CAPZB, CARS1, CATSPERZ, CBY2, CCDC116, CCDC136, CCDC39, CCDC63, CCIN, CCT2, CCT3, CCT4, CCT5, CCT6A, CCT6B, CCT7, CCT8, CD46, CDC37, CEP135, CFAP157, CFAP161, CFAP20, CFAP251, CFAP36, CFAP43, CFAP44, CFAP46, CFAP47, CFAP52, CFAP53, CFAP57, CFAP58, CFAP61, CFAP65, CFAP70, CFAP77, CHCHD6, CHDH, CIMAP1A, CIMAP1B, CIMAP1C, CISD1, CLGN, CLMN, CLTC, CLU, CLYBL, CNEP1R1, COG2, COPS3, COPS5, COX4I1, COX5B, COX6B1, COXFA4, CPB1, CPT2, CPTP, CPVL, CPZ, CRAT, CRISP1, CRISP2, CRISP3, CSDE1, CSE1L, CSNK2A1, CSNK2B, CTSF, CTSH, CUL3, CUL5, CUTC, CXorf66, CYB5R2, CYC1, CYLC1, DARS1, DARS2, DBI, DCTN1, DCTN3, DDI1, DDX1, DDX17, DDX20, DDX23, DDX39A, DDX4, DDX43, DDX5, DECR1, DHX30, DHX9, DIABLO, DLAT, DLEC1, DLST, DNAH1, DNAH12, DNAH17, DNAH3, DNAH7, DNAH8, DNAI1, DNAI2, DNAI3, DNAJB6, DNAJB8, DNAJC3, DNAL1, DNAL4, DOP1B, DRC10, DRC2, DRC5, DRC7, DRC8, DSTN, DUT, DYNC1H1, DYNC1I2, DYNC2H1, DYNLL1, DYNLL2, DYNLRB2, DYNLT2, ECH1, ECHS1, ECI1, ECI2, ECM1, EDDM3B, EEF1A1, EEF1A2, EEF1B2, EEF1D, EEF1G, EEF2, EFCAB10, EFCAB14, EFCAB6, EFHB, EFHC1, EFHC2, EFR3A, EFTUD2, EIF1AY, EIF2B3, EIF2S1, EIF2S2, EIF3A, EIF4A3, EIF4G2, EIF5, EMD, ENKUR, ENO4, EPRS1, EQTN, ERG28, ERH, ERLIN1, ETFB, ETFDH, EZR, FAHD2A, FAM114A2, FAM161A, FAM170A, FAM209A, FAM78A, FARSB, FBL, FDPS, FHL1, FKBP4, FNDC8, FSCN3, FSIP2, FUCA1, FUNDC2, FXN, GANAB, GAPDHS, GARIN3, GARIN4, GARIN6, GARS1, GDE1, GDI1, GDI2, GEMIN4, GFPT1, GGH, GHITM, GK2, GK3, GLB1L, GLRX5, GLUL, GMPS, GNPDA1, GNPDA2, GNS, GOT1, GPC2, GPI, GPS1, GPX4, GSK3A, GSK3B, GSS, GSTO2, GUSB, GYG1, H1-6, H2AC1, HADH, HADHA, HADHB, HAGH, HDAC11, HDDC2, HDHD5, HIBADH, HINT2, HNRNPA0, HNRNPA1, HNRNPA3, HNRNPC, HNRNPD, HNRNPF, HNRNPH1, HNRNPK, HNRNPM, HNRNPU, HNRNPUL2, HP, HPRT1, HSD17B10, HSFY1, HSP90AA1, HSP90AB1, HSP90B1, HSPA13, HSPA14, HSPA1L, HSPA2, HSPA4, HSPA4L, HSPA8, HSPA9, HSPD1, HSPE1, HTRA2, HYDIN, HYOU1, IARS1, IARS2, IBA57, IDH1, IDH2, IDH3A, IDH3B, IDH3G, IFT122, IFT140, IFT81, IL4I1, ILF2, IMPA1, IPO11, IPO5, IQCN, IQUB, ISCU, IST1, ITM2B, IZUMO1, IZUMO4, KARS1, KHSRP, KIF2A, KIF5B, KLC1, KLK2, KLK3, KPNB1, KRT1, KTN1, LAP3, LCP1, LEFTY1, LELP1, LIN7A, LONP1, LPL, LRPAP1, LRRC23, LRRC37A, LRRC37A3, LRRC37B, LRRC47, LRRC74A, LRRCC1, LRRIQ4, LTF, LUC7L2, LYZL1, LYZL2, LYZL4, LYZL6, LZTFL1, MANF, MAPRE1, MAPRE3, MARS1, MDH1, ME2, MECR, MGAT1, MIA3, MICAL1, MLYCD, MMEL1, MMUT, MORN3, MORN5, MOSPD3, MPC2, MTX2, MYADM, MYCBP, MYL6, MYL6B, MYOF, NADK2, NAGA, NAP1L4, NAPA, NDC1, NDRG3, NDUFA10, NDUFA12, NDUFA2, NDUFA8, NDUFA9, NDUFAB1, NDUFB10, NDUFS1, NDUFS2, NDUFS3, NDUFS4, NDUFV1, NDUFV2, NEU1, NFS1, NIBAN2, NIF3L1, NIPSNAP3A, NME5, NME7, NPC2, NPEPL1, NPEPPS, NPM1, NPNT, NRDC, NSF, NSFL1C, NT5C1B, NUCB2, NUDC, NUP205, NUP210L, NUP214, NUTF2, OAZ3, ODAD2, ODF1, ODF2, OGDH, OTUB1, OTUB2, OXCT1, P4HB, PABPC1, PACRG, PAFAH1B1, PARK7, PATE1, PBK, PCBP2, PCID2, PDHA1, PDHA2, PDHB, PDHX, PDIA4, PDK3, PDPR, PEBP4, PEX16, PFN3, PGAM2, PGK2, PHOSPHO1, PIP, PITPNA, PITRM1, PIWIL1, PLBD2, PLIN3, PLS3, PMFBP1, PMPCA, PMPCB, PPEF1, PPIA, PPIB, PPIL6, PPP1CC, PPP2R1B, PPP3CC, PRCP, PRDX2, PRDX6, PRKAA1, PRKACA, PRKACG, PRKAR1A, PRKCSH, PRKDC, PRPF19, PRPF6, PRPF8, PRSS12, PRSS37, PRSS54, PRSS58, PSMA1, PSMA3, PSMB3, PSMB4, PSMB5, PSMC2, PSMC3, PSMC4, PSMC5, PSMC6, PSMD11, PSMD3, PTBP2, PTPMT1, QRICH2, RAB14, RAB1A, RAB1B, RAB3B, RAD23B, RALGPS2, RALY, RANBP1, RCN2, REEP6, RIBC1, RIBC2, RIC8A, RMDN1, ROPN1, ROPN1B, RPL12, RPL5, RPN1, RPS10, RPS12, RPS16, RPS18, RPS27A, RSPH1, RSPH10B, RSPH14, RSPH9, RTRAF, RUVBL2, S100A9, SAXO4, SCCPDH, SCPEP1, SDF4, SEC16A, SEC22B, SEC24C, SEC31A, SEMG1, SEMG2, SEPTIN10, SEPTIN12, SEPTIN4, SEPTIN7, SERPINB6, SF3B3, SFN, SFPQ, SH3GLB1, SLC25A12, SLC25A2, SLC25A31, SLC44A5, SLC6A16, SMC3, SMOC2, SNU13, SNX2, SNX27, SOD1, SPA17, SPACA3, SPACA5, SPACDR, SPAG16, SPAM1, SPANXA1, SPANXB1, SPATA19, SPATA20, SPATA31F1, SPATA31H1, SPATA6, SPATC1, SPEM1, SPEM2, SPINK2, SPMIP10, SPMIP3, SPMIP4, SPMIP6, SPMIP7, SPMIP8, SPMIP9, SRP9, SRRT, SSB, SSBP1, SSNA1, STAT1, STIP1, STK31, STOM, STRAP, STT3B, SUCLA2, SUCLG1, SUN3, SUN5, SYNJ2BP, SYPL1, TALDO1, TARDBP, TBC1D15, TBCB, TCP1, TCP11, TEKT1, TEKT2, TEKT3, TEKT4, TEKT5, TEX101, TEX30, TEX44, TEX47, TEX50, TFAM, THNSL1, TIMP3, TIPRL, TKFC, TKTL1, TKTL2, TMCO2, TMCO5A, TMED7, TMEM190, TNPO1, TOMM34, TOMM40, TOP2A, TP53I3, TPI1, TPP1, TPP2, TPPP2, TRAP1, TRIML1, TSFM, TSN, TSSK1B, TSSK2, TSSK6, TTR, TUBB, TUBB4B, TUFM, TXNRD2, UBA2, UBE2N, UBE3C, UBLCP1, UBQLN1, UBTD2, UBXN6, UCHL1, UQCRB, UQCRC2, USO1, USP7, USP9X, VAPA, VARS1, VDAC2, VDAC3, VPS35, VRK3, VWA1, WDR19, WDR35, WDR62, WDR64, WFDC8, XPNPEP3, XRCC6, YBX2, ZMYND12, ZPBP, ZPBP2
Column: Table2.xlsx-supplementary_table_2-Acronym

Genes (7): ACRBP, CA2, GPI, ODF2, PARK7, SEMG1, TEKT1
Column: Table3.docx-0-Acronym

Paper: PMC13500254
